Source: Rummagene, which extracts columns of genes from supplementary tables. Genes are given as human symbols even where the study used another organism, and not in the table's order.

Genes (45): BTNL8, CA2, CA3, CCL23, CCL3L1, CD58, CD72, CHMP6, FGF23, FSCN1, FZD1, HDAC9, IKZF4, IKZF5, KMT2D, MAPKAP1, NETO2, NR2E1, NUP210L, OTOF, RAB11FIP1, RGPD3, S100P, SFPQ, SNAP25, SNCA, SOX2, SRC, SRGAP3, SRI, STAT6, STK10, SYT1, TGM2, THOC7, THY1, TM7SF2, TRAPPC9, TRIM15, TRPC6, UBE2B, UTP15, WASF1, XDH, YY1
Column: bt-30-1-98-supple2.xlsx-GO_BP-Unnamed_1398

Genes (45): ATAD5, BMP7, BNIP2, BOK, CA4, CA9, CCL4, CD74, CLSTN3, CNOT9, CUBN, CXCL6, FOXP2, FXR1, FZD4, IKZF5, JAM3, KAT8, NDST4, NELFE, NETO1, NKX2-4, NLRX1, PGLYRP1, SAA1, SFRP1, SGSM2, SNRPB, SNTA1, SOCS5, SPX, SREBF1, SRI, STIM1, STK11, SYT4, THBS1, TIAM1, TNF, TSC1, UBE2V2, WASL, XPNPEP1, YWHAG, ZC3H12A
Column: bt-30-1-98-supple2.xlsx-GO_BP-Unnamed_1399

Genes (43): ARID5B, AURKA, AURKC, BIRC7, BRAF, CA5A, CCL5, CD59, CDC20, CPTP, CXCL11, CXXC4, DDRGK1, EDC3, FZD7, HDAC10, HMGA2, POLR1E, RIPOR2, RP1L1, RSPH1, SAA2, SEMA3E, SFRP2, SFXN3, SHC1, SMC3, SNRPC, SOD1, SOX9, SREBF2, SYT5, TIAL1, TIE1, TNFAIP3, TNFRSF1A, TNIP3, TSC2, UCN, URAD, VEPH1, XPNPEP2, ZFP36
Column: bt-30-1-98-supple2.xlsx-GO_BP-Unnamed_1400

Genes (44): ALX1, BRAF, C5, CA6, CACNA1A, CALM3, CCL7, CD63, CDKL5, CLSTN3, EBF2, FAM50A, FZD8, GORASP1, MCTP1, MUL1, NKX2-4, NLRC5, OPN4, PHLDB2, PLA2G10, RABGAP1L, SAA4, SFRP4, SLC8B1, SNRPD1, SOD2, SORL1, SOX11, SSTR4, SUV39H1, TAP1, TARS2, TIMP1, TNFRSF1B, TOX, TPH1, TRAK2, UCP2, WNT10A, WNT3A, XCL1, YY1, ZNF35
Column: bt-30-1-98-supple2.xlsx-GO_BP-Unnamed_1401

Genes (45): ACTN4, ARHGAP44, C1QBP, CA2, CA7, CACNA1S, CALCA, CALM1, CALR, CASP1, CCL8, CCNE2, CD68, CHD6, CPEB1, CSRNP1, CX3CL1, DNAJC5, EIF2AK3, KREMEN1, MAML1, MMRN2, NAV3, PUS1, RGPD8, SERPINB3, SFRP5, SHMT1, SLC25A28, SLK, SMO, SNRPD2, SOCS3, SORL1, SOX2, SPINK1, SSTR4, STAT3, STK11, SVIL, TAP2, TP53, TPI1, UNG, YWHAE
Column: bt-30-1-98-supple2.xlsx-GO_BP-Unnamed_1402

Genes (46): BRSK2, C3, C5AR1, CA3, CA9, CCL11, CCNJL, CD74, CD81, CLTCL1, CXCL12, DPF3, FGD3, GPR68, HOMER3, HS3ST6, IQSEC1, IST1, NEURL1, NKX2-1, NR4A3, PABPC1L, RASSF5, SCN1B, SCX, SETD3, SETSIP, SHC1, SKIC8, SNAP25, SNRPD3, SOS1, SOX14, SOX4, SRC, SSTR5, STAU1, STX1A, SYCP1, TCF7L2, TLE6, TLR1, TP73, TRIM25, VAV1, ZYX
Column: bt-30-1-98-supple2.xlsx-GO_BP-Unnamed_1403

Genes (46): ABCC8, ABHD4, ADGRV1, AGAP5, BTC, BTK, CA12, CA9, CACNA2D1, CAPN1, CCL13, CEACAM1, CHMP6, CUL7, EBF2, EXO1, HOMER2, KIF14, LHX4, LRP8, MED10, NHERF4, NR2E1, OR51E2, PHLDA2, RIPOR2, RNF8, SHH, SHMT2, SNRPE, SNX1, SOX2, SOX7, SOX9, SRI, SRSF6, STAC, STK3, THUMPD2, TLR2, TMEM63A, TNKS2, TPM1, TRIM11, VAV2, ZC3H12A
Column: bt-30-1-98-supple2.xlsx-GO_BP-Unnamed_1404

Genes (46): ALPK1, ARHGAP25, BRCA1, CAAP1, CACNA1A, CACNB1, CAMK2A, CAPN3, CASP3, CCL1, CCL14, CD79A, CDK1, CSRNP1, DTNBP1, DYNC2I2, DYNLT1, HOMER1, HS1BP3, ING5, ITM2C, MCPH1, METTL17, NUCKS1, OTULIN, PCDHA9, PCGF2, RNF103, SLC44A4, SNRPF, SNX2, SOX3, SPI1, STC1, STK4, TACC1, THADA, TLR3, TMF1, TRAF6, TSEN2, TST, TWIST1, VAMP7, VCP, ZNF830
Column: bt-30-1-98-supple2.xlsx-GO_BP-Unnamed_1405

Genes (44): AARSD1, ADAM17, ADGRE5, ANKRD27, ASCL5, BRAF, BTG2, CACNA1B, CCL15, CCL2, CDC25B, DCAF1, FGF23, GFUS, GGNBP2, HIF3A, IL1R2, KALRN, LMF1, MACIR, MCUR1, PARP9, PDGFD, PPP1R3B, ROCK2, SETSIP, SLC10A3, SNRPG, SOX5, SPINK1, STIM1, STK11, SYK, TERF2, TLR4, TMSB4X, TRIM25, TRPC5, TSC22D4, TXK, TXNDC5, VDAC2, ZBED3, ZEB2
Column: bt-30-1-98-supple2.xlsx-GO_BP-Unnamed_1406

Genes (45): ACTG1, BNIP3L, CABP1, CACNA1A, CACNA1C, CASP4, CCL16, CCL3, CD151, DYSF, HAP1, HDAC9, INTS5, LRRK1, MED25, OXSR1, PAX8, PLA2G12A, PRDM16, PRR5L, PRR7, SHH, SHOX, SNX2, SOX9, SPAG9, SRC, SSRP1, ST6GAL1, STX1A, SYT1, TAF1, TESPA1, TGFA, TNF, TSC1, TTPA, TXN, ULBP2, ULK1, USP7, UTF1, VDR, ZMAT3, ZW10
Column: bt-30-1-98-supple2.xlsx-GO_BP-Unnamed_1407

Genes (46): ATAD5, BRCA1, BUB3, CACNA1D, CAD, CALM3, CCL17, CCL3L1, CD36, CD79B, FRMD7, HHIP, INHBE, MAGI2, NMNAT1, NUCKS1, OTUB2, PABPN1, PCGF5, PICALM, PRDM14, PRKRIP1, RGPD6, RNF112, SERPING1, SLITRK6, SMYD3, SOAT1, SORL1, SOX10, SSTR4, STX3, STX4, SYT4, TAF2, TGFB1, TM9SF4, TNFAIP1, TNFSF15, TSC2, TSPAN14, TTR, ULBP1, VEGFA, ZNF239, ZNF622
Column: bt-30-1-98-supple2.xlsx-GO_BP-Unnamed_1408

Genes (45): AKTIP, ARHGEF5, ASCL5, ATG10, BRSK2, CACNA1B, CACNA1E, CCL18, CCL4, CCS, CD81, CDH23, CREB3L2, D2HGDH, DDX54, DEDD, DPF1, ELOF1, FIG4, HMGA2, IGDCC3, MLIP, PCYOX1L, PIEZO1, POMK, RGPD2, SKIC8, SLC25A31, SOD2, SOX11, SOX9, SREBF1, ST3GAL1, STAT1, STX4, STXBP1, TAC1, TAF6, TLR10, TLR5, TNFAIP3, TNIP3, TSG101, TSPO, VHL
Column: bt-30-1-98-supple2.xlsx-GO_BP-Unnamed_1409

Genes (46): BRAF, CAMK2G, CARTPT, CASP5, CASP8AP2, CCL19, CCL5, DDA1, DUOXA1, GGNBP2, INTS14, IPPK, JADE1, LOC102724197, MTSS1, NCK2, NR2E1, PBLD, PDCD1LG2, RIPOR2, SESN2, SHOX, SLC30A1, SORL1, SP100, SPI1, ST3GAL2, STK3, STXBP1, STXBP2, SYCE3, SYT3, TACR2, TAF10, TBC1D3, THRSP, TMEM38A, TNFAIP6, TPGS1, TSHR, UNC5A, VIL1, WASHC5, WNT5B, ZNF236, ZNF93
Column: bt-30-1-98-supple2.xlsx-GO_BP-Unnamed_1410

Genes (45): ACVR2A, ADAM17, ATG3, AURKA, BLM, BOK, BST2, CACNA1F, CAMP, CCL20, CCL7, CD276, ELOVL1, FBXL15, GID4, GPR68, HDAC4, LRP8, MACIR, MAML2, MAP3K6, NRIP1, PHLDA2, PRR5L, PSCA, RBM15, RBM19, RIN1, RPEL1, SEC62, SLC4A9, SMYD3, SPAG4, SPINT1, SPOCK2, STK24, STXBP3, TAL1, TBC1D10A, TBC1D3H, TNP1, TRIM21, TSPAN6, URM1, VIP
Column: bt-30-1-98-supple2.xlsx-GO_BP-Unnamed_1411

Genes (45): ADGRE5, BMP15, CACNA2D1, CALCR, CAMK2A, CANX, CCL21, CCL8, CDC20, CREB3L2, CRTC3, DOT1L, FIP1L1, GUCA1C, LLPH, LRSAM1, NDFIP1, PAGR1, PDCL3, SEMA5A, SLC25A18, SLC30A2, SLC39A8, SOX9, SPOCK1, SPRTN, SPTBN1, SSTR4, ST3GAL4, STK11, SUDS3, SUPT6H, TACR3, TBCD, TESPA1, TMF1, TNR, TRAPPC10, TRPV1, TTK, TWIST1, UBA52, USP9X, VAMP2, WWC2
Column: bt-30-1-98-supple2.xlsx-GO_BP-Unnamed_1412

Genes (45): ABCC8, C5AR1, CACNB1, CALCA, CAMK2B, CCL11, CCL22, CCNP, EFCAB7, FARP2, IFT20, IL25, IL33, IPPK, KMT2D, LONP2, MAP3K7, NOD2, PLA2G6, PORCN, PTTG1, RASAL1, RBM10, RIMS2, RNF10, SEMA6D, SGK1, SLC30A3, SOX12, SPP1, SRC, STAT2, STYX, SYN3, TBCE, TMSB4X, TMUB2, TNNC1, TNS1, TOX, TRMT1L, TXN, UBB, VAMP7, WFS1
Column: bt-30-1-98-supple2.xlsx-GO_BP-Unnamed_1413

Genes (45): ADIPOR2, BST1, BST2, BTG2, C1QA, CALM1, CAMK2G, CAPN1, CCL13, CCL23, CHAC1, DOK2, HOOK3, ITSN1, KCNK16, KDM5C, MLEC, NIBAN2, NKX6-2, NOG, NR1H4, NUAK1, PLA2G10, PSCA, RBM15, RIPOR2, SF3A2, SFRP4, SLC30A4, SPAG1, SREBF1, SRF, ST3GAL3, STAT3, TAL1, TBX3, TNNT2, TOP2B, TWIST1, TXNRD1, UBC, USP14, WNT1, XCL2, ZBP1
Column: bt-30-1-98-supple2.xlsx-GO_BP-Unnamed_1414

Genes (44): ABCG5, ARTN, BICC1, BRAF, BST2, BTC, CACNA1S, CASP8, CCL14, CCL24, CD151, CDC42, COLEC12, CREB3L1, CRTC3, CSRNP3, DERL1, EPX, FAT4, ISG20L2, KIF14, KMT2B, MAPKAPK3, NCK2, NEK4, NETO1, PIWIL1, PPP1R3G, PRAMEF33, SLC25A2, SMC1A, SPAST, SREBF2, ST8SIA1, TBX1, TNF, TNFSF4, TP53, TPM1, TYMS, UBE2I, VAMP1, WNT5A, ZC3H8
Column: bt-30-1-98-supple2.xlsx-GO_BP-Unnamed_1415

Genes (43): ABCG8, ACOD1, ATP6V0D1, BCAR3, BRSK1, BSND, C3AR1, CAD, CALM1, CALR, CAPN3, CCL15, CCL25, CCR2, CD9, CDA, CDC42, DYSF, EIF4A3, FGFBP1, FKRP, FOXN1, IL25, LAS1L, LPIN3, NR4A3, RGN, SLC4A11, SPTA1, SRP9, STK3, SYK, TBX2, TNFAIP3, TPR, UBE2L3, USP17L4, VAMP2, VANGL1, VEPH1, WNT7A, XCL2, ZFP36L1
Column: bt-30-1-98-supple2.xlsx-GO_BP-Unnamed_1416

Genes (43): ADGRG1, AGXT2, ARID1A, BTC, C1QB, CACNA2D1, CCL16, CDH1, CUL4B, FAM161A, FZD4, GPR68, HSP90B1, IST1, LRIG2, MAP3K19, MMP28, NIBAN2, NMI, PLA2G6, PRAMEF19, RNF146, SCX, SHCBP1, SPTAN1, SRP14, STAR, STK4, SYMPK, SYT1, TBX5, TCF7L2, TEAD2, TMEM67, TNFRSF4, TNIP2, TRIP6, TYRP1, UBE2N, VAMP7, WNT10B, XCL1, ZC3H12A
Column: bt-30-1-98-supple2.xlsx-GO_BP-Unnamed_1417

Genes (43): AFAP1L2, ANTXR1, BCL11B, BTG1, CACNB1, CAMK4, CASP1, CATSPERB, CBFA2T2, CCL17, CD1D, CDC73, CX3CL1, DGCR2, GDF5, H4C9, IGSF8, LPIN3, MRPL14, NKX6-2, PJA2, PRAMEF14, PRAMEF20, QTRT1, RNF34, SPNS1, SPTB, SRP19, STAT1, STK10, SYK, TAC1, TBXA2R, TENT4B, TESPA1, TNFAIP6, TNIP2, TRPM2, TSC1, UBE2V1, UCP3, WNT11, ZC3H12A
Column: bt-30-1-98-supple2.xlsx-GO_BP-Unnamed_1418

Genes (43): BAG6, BCL11B, BUB1, CACNB2, CASP9, CCL18, CDC45, CFHR5, CXCR5, DBF4B, ESS2, FIG4, FUZ, GAB2, LIN28A, MRPS26, NEURL1, PHLDA2, RAB33B, SDC4, SIX1, SLC25A11, SLC35A2, SPTBN1, SRP54, SRRM4, STAT3, STK11, SUMO1, SUPT3H, SYN1, SYN3, TACR2, TAF1, TCF4, TMEM259, TNFRSF1A, TRIP13, TSC2, TYROBP, UBA5, USP17L3, WNT9A
Column: bt-30-1-98-supple2.xlsx-GO_BP-Unnamed_1419

Genes (43): ADAM17, AKAP17A, BRAF, C5, CACNB3, CALCR, CCDC62, CCL19, CDK5RAP3, COL25A1, COLQ, DCSTAMP, DERL3, DYNLT3, ELL3, EOMES, FBXL15, FERMT3, MAGT1, MRPS24, PLXNA4, PSMD6, RNF10, SDCBP, SHB, SIX1, SIX3, SPTBN2, STAT5B, STYX, SYCE1, SYP, TAF2, TCF3, TNFRSF1B, TRA2B, TRAF7, TSG101, UBE2A, UCN, UGP2, WRN, ZFAND1
Column: bt-30-1-98-supple2.xlsx-GO_BP-Unnamed_1420

Genes (41): AXIN1, BRCC3, BST1, C1QC, CACNB4, CATSPERB, CCL20, CD3E, CRISPLD2, DUSP21, DYNLT1, EIPR1, ESRP2, FZD1, GLIS2, MRPS15, NR1H2, NXN, PARD6B, PDGFD, PJA2, RHBDD1, RNF185, SCGB1A1, SHC1, SIX3, SKI, SLC10A7, SLIT2, SRC, SRP68, STAM, SYT1, TAF1, TAF4, UGT2B4, UNC93B1, WDR1, WT1, ZFP36L2, ZRSR2
Column: bt-30-1-98-supple2.xlsx-GO_BP-Unnamed_1421

Genes (42): AXIN2, BMP2, BUB1B, C1R, C5AR1, CACNG1, CALCR, CALM1, CAMKK1, CCL21, CDK5RAP3, CLSPN, CSRNP1, DOCK8, DOP1B, FZD8, HYAL3, KIRREL3, MAFB, MAP3K7, MMEL1, MRPS11, MYOCD, NEXN, PPP1R2C, RBM10, RGPD8, RSAD2, SFTPD, SKI, SLC41A2, SMARCA5, SRP19, SRP72, SULT1E1, SUPT6H, SYT4, TAF4B, UGT2B7, UMOD, VAV1, XBP1
Column: bt-30-1-98-supple2.xlsx-GO_BP-Unnamed_1422

Genes (42): ANXA8L1, BIRC7, BMP2, BOC, C1S, CAPZA3, CCL22, CREB3L3, DCLRE1C, DCUN1D5, DEFA1B, DGCR2, FZD1, GFI1B, KLHL15, LAGE3, MADCAM1, MRPS9, MVP, NLRP12, NR4A3, NTNG2, PINK1, PRDM15, SHH, SHOC2, SLMAP, SRP54, SRPRA, STK3, SYT15, SYT5, TAF5, TBX1, TERF1, TNIP3, TOMM40L, UGT2B15, VAV2, VCAM1, XCL2, XDH
Column: bt-30-1-98-supple2.xlsx-GO_BP-Unnamed_1423

Genes (42): BLK, BRAF, C2, CALM2, CARS1, CCL23, CDC42, CIAO3, CNTN2, FZD4, GLRA3, GPBP1, HS6ST1, IL33R, MAP3K13, MRPS6, MXD3, NXF2B, PINK1, POLDIP3, PSRC1, RNF128, SIAH1, SLC25A20, SLC49A3, SSB, STK4, SYK, SYT16, TAC1, TAF6, TCF7L2, TERF2, TLR10, TTBK1, TWIST1, UGT2B17, VCP, VDR, XRCC2, ZKSCAN3, ZNF703
Column: bt-30-1-98-supple2.xlsx-GO_BP-Unnamed_1424

Genes (42): ACD, ADAM17, ATAD3B, AURKA, CCL24, CCR2, CGB7, CXXC4, DNLZ, DYSF, FZD6, GPBP1, KCNAB1, LRRC8C, MAP3K13, MRPS5, MUL1, MUS81, OGT, RMI1, SCRT1, SF3B5, SGCD, SIAH2, SLITRK2, SRCIN1, SRPK1, SSR1, STK24, TACR2, TAF7, TBL1X, TERT, THOC1, TPSAB1, TSPYL2, UCK2, VDR, VEGFA, YWHAB, ZEB1, ZNF804A
Column: bt-30-1-98-supple2.xlsx-GO_BP-Unnamed_1425

Genes (39): ABHD14B, AHNAK, ATP13A4, C3, CALM1, CALM2, CASP10, CCL25, CDKL5, CSMD1, FGF23, FUZ, FZD7, H3C1, H4C9, JMJD4, MICAL1, MRPL41, MYPN, OSMR, PBLD, PLA2G6, PUS7L, SCRN3, SRPK2, SSR2, TADA2A, TAF9, TCF12, TCF7L2, TFAP4, TMEM203, TPGS1, TXN, TYRO3, UMPS, VEGFA, VEGFB, YWHAE
Column: bt-30-1-98-supple2.xlsx-GO_BP-Unnamed_1426

Genes (39): AEN, ARHGEF2, BTG1, CALM3, CRIPTO, CXCL6, CYP7B1, DCLK1, FZD8, H3C4, HES7, HSP90B1, MPIG6B, MRPL40, MT1HL1, NCOA4, NR2F2, NR4A3, PLA2G10, PLVAP, PUS3, RGPD6, RHBDF2, SAMSN1, SLC25A33, SSR3, STK11, TAF1, TAF10, TMEM38A, TRIM21, UBE2B, UNG, UPF3B, UQCC2, VEGFC, VLDLR, YWHAG, ZNF496
Column: bt-30-1-98-supple2.xlsx-GO_BP-Unnamed_1427

Genes (40): BRCA2, BTK, CXCL11, DEPTOR, DNAJC30, DUSP16, EBF2, FZD9, GFRA4, H3C1, H3C3, HAND1, HECTD3, IFT70A, MAGT1, MARVELD3, MRPL38, NDFIP1, NR1H2, PDGFD, PPP1R9B, PRDX2, PYM1, RAMAC, RAX2, RGPD2, ST13, SULT2B1, TAF11, TAF7, TCF7L2, TFDP1, TRAF3, TRPM8, UMOD, UPF3A, VHL, VTN, YWHAH, ZNF703
Column: bt-30-1-98-supple2.xlsx-GO_BP-Unnamed_1428

Genes (39): BLM, BMP4, CD6, CDYL, CLRN1, COA8, CPEB4, CRIPTO, CXCL5, DTNBP1, GALR3, H3C4, H3C6, LGI1, MAP3K7, MRPL36, NMNAT1, NPEPL1, PPP1R11, RTN4IP1, SPX, STAC, STX1A, SUPT6H, TAF12, TBC1D3, TCF7L1, TEK, TFDP2, TMEM109, TMPRSS3, TRAF6, TRPT1, UPP1, VIP, WNT1, YWHAZ, ZC3H12A, ZFP91
Column: bt-30-1-98-supple2.xlsx-GO_BP-Unnamed_1429

Genes (39): ABCC8, C3AR1, CALM3, CDY2A, GKAP1, H3C11, H3C3, MRPL34, MTSS2, NCK2, NOD2, NUCKS1, PDGFD, PHF5A, PRDX2, RIOK1, RPS6KA5, SEMA7A, SH3BP5L, SLC25A23, SOX7, STX4, TAF13, TAGLN2, TAL1, TBC1D3H, TBL1XR1, TERT, TGFA, TMBIM6, TMEM175, UROS, VAV1, VIPR1, WNT2, XCL1, ZFP36, ZFP36L1, ZNF649
Column: bt-30-1-98-supple2.xlsx-GO_BP-Unnamed_1430

Genes (40): BMP5, C4A, CPEB4, CX3CL1, DUSP16, FGFBP2, H2AB3, H3C6, H3C8, HMGA2, HVCN1, MAP2K4, MAP3K7, MFHAS1, MRPL32, NFATC2IP, NIBAN2, PDIA2, PICK1, POMGNT2, PRAM1, PROK1, PTTG1IP, SLC39A7, STAT3, STX5, TARBP2, TEK, TERT, TFAP4, TGFB1, U2AF1, USF1, VAMP7, VAPA, VAV2, VIPR2, VPS37B, WNT10A, WNT5A
Column: bt-30-1-98-supple2.xlsx-GO_BP-Unnamed_1431

Genes (40): ATOH8, AURKA, BTC, C4B, CARD11, CARD9, CASQ1, CDK2AP1, CRTC3, DLG5, GKAP1, H3C11, H3C12, HMGA2, KCTD17, LINGO1, MAPKAPK2, MRPL11, NCF1, NOX5, PCYT1B, PLA2G6, PLEKHG2, RBM4B, RHBDD1, SDC1, SHOC2, SLC6A4, STXBP1, TBX1, TERT, TF, TFDP1, TGFB2, UBA52, VARS1, VCAM1, WARS1, WNT7B, ZNF16
Column: bt-30-1-98-supple2.xlsx-GO_BP-Unnamed_1432

Genes (41): ADAMTS2, ADGB, BMP6, C4BPA, COXFA4L3, DCLRE1B, FOSL1, H3C10, H3C8, KREMEN1, LTBP4, MAIP1, MAP3K21, MRPL9, NCF1, PCGF2, PDCD1LG2, PPP1R11, RITA1, SDC2, SFRP1, STIL, STK11, STRADA, STXBP3, SYK, TBP, TCL1A, TFAP2A, TFAP2B, TFDP2, TGFBR1, TIFA, TMTC1, TOX2, UBB, VCL, VCP, WNT1, WNT10B, WNT5B
Column: bt-30-1-98-supple2.xlsx-GO_BP-Unnamed_1433

Genes (40): ADAMTS1, ARB2A, BCL11B, BMP6, BPIFB1, C4BPB, CALR, CASQ2, CNTNAP1, CRIPTO, CUL3, DTNBP1, FBXO31, FGF23, FOSL1, GORAB, H3C12, H3C2, ITGA8, MLST8, MOB2, MRPL1, NKAIN1, PPP1R3G, SDC4, SLC9A1, STX1A, SURF1, SYT1, SYT3, TFDP1, TFR2, TFRC, TGM1, UBC, VDAC1, VEGFA, WNT11, WNT2, ZBTB16
Column: bt-30-1-98-supple2.xlsx-GO_BP-Unnamed_1434

Genes (41): ATP13A3, BMP7, C5, CALM3, CASR, CSRNP2, ENC1, FGF23, GAL3ST1, H3C10, H4C1, HELB, IKBKG, JPH4, MYCBPAP, NOG, NPRL3, NSRP1, PINK1, PRDX2, SDCBP, SFRP2, SIX1, SLC30A5, SLC9A1, STX3, SYT4, TCF7L2, TFDP2, TFPI2, TGFA, TGFB1, THBS1, TMEM79, UBE2D1, VAMP1, VDR, VEGFB, WNT3, WNT9B, ZNF205
Column: bt-30-1-98-supple2.xlsx-GO_BP-Unnamed_1435

Genes (40): ARL6, BBIP1, BMP7, CD9, COL18A1, CXCL12, GCM1, GDPD5, H3C2, KLF5, KMT2D, MAP3K12, MUC5B, NSD1, SACK1D, SIX3, SKIL, SLC11A1, SLC12A8, SLC1A3, SLC52A2, SOX7, STX4, TBPL1, TCP11, TEC, TFF2, TGFB1, TGFB1I1, TIMP2, TTBK1, UBE2D2, UQCC2, VAMP2, VASH2, VEGFC, VLDLR, WDR75, WNT5A, WRN
Column: bt-30-1-98-supple2.xlsx-GO_BP-Unnamed_1436

Genes (40): AFAP1L2, AKTIP, BMPR1A, C5AR1, CALM3, CALR, CAMK1, CASR, CCNL2, CD38, CRIPTO, ELMO2, GPR37L1, H4C1, H4C4, KDM8, LBH, LRP8, MRPL41, MRPL44, NR0B2, NR2E1, RPS6KA5, SKP1, SLC11A1, STEAP4, STX5, TAL1, TEK, TFR2, TGFB1I1, TGFB2, UBE2D3, UTP15, VAMP7, VIL1, WARS1, WNT7A, XDH, ZNRF3
Column: bt-30-1-98-supple2.xlsx-GO_BP-Unnamed_1437

Genes (40): ADAMTS12, AGBL2, ATCAY, BARX2, BMPR1A, BMPR1B, BTG2, CASP3, CD14, CLOCK, DAGLA, DEFA1B, H4C6, IL38, JMJD4, MON1A, NUMBL, OR51E2, PPP1R14C, PRDX2, RPF2, SETD7, SGK1, SKIL, SLC25A22, SLC26A6, SLC71A2, STXBP1, SYCP1, TARBP2, TESK1, TGFB1, TGFB2, TGFB3, TNF, TNN, UBE2G2, VPREB1, WNT10B, XRCC1
Column: bt-30-1-98-supple2.xlsx-GO_BP-Unnamed_1438

Genes (41): BICDL1, BMP2, BMPR1B, BMPR2, CAMK2A, CCNI2, ELL, GPSM3, H4C12, H4C4, HVCN1, KLF4, LMO4, LOC102724197, LTBP4, NIPAL2, PAX8, PINK1, PSRC1, QNG1, SHANK3, SLC9A7, SPAG6, SPRY4, STYX, SYT1, TBX1, TFAP4, TGFB2, TGFB3, TGFBR1, TM4SF20, TMBIM6, TNFAIP3, UBE2L3, UPF3B, VTN, WNT11, WNT5B, XBP1, XRCC4
Column: bt-30-1-98-supple2.xlsx-GO_BP-Unnamed_1439

Genes (41): ACD, ALG13, BMPR2, BSG, C6, CAMK1, CNTN2, COLEC12, CYSTM1, GJA10, H4C11, H4C6, HELZ2, LEFTY2, NDEL1, NR2F2, OGT, PDLIM7, PINK1, POLDIP3, PRDM14, SCG2, SHARPIN, SHC1, SMARCA1, SPRY4, TAF1, TEK, TESMIN, TGFB3, TGFBR2, TMC5, TOP2A, TRIP12, UCHL1, UPF3A, UQCC2, WAS, WNT9A, XDH, XRCC5
Column: bt-30-1-98-supple2.xlsx-GO_BP-Unnamed_1440

Genes (40): CARD11, CNBP, COX4I2, DRC1, H4C12, H4C3, LBH, MARF1, MICALL1, MKKS, MPV17L2, MYO1G, NADK, NHERF4, NR0B2, PABPN1, SBK2, SKP2, SLC4A3, SMARCA1, SMARCA2, SUPT6H, SYMPK, TAF6, TAOK2, TBX5, TGFA, TGFBR1, TGFBR3, THBS1, THSD4, TMEM109, TNFSF4, TOP2B, UFD1, WDR83, WNT5A, WT1, YWHAB, ZFHX2
Column: bt-30-1-98-supple2.xlsx-GO_BP-Unnamed_1441

Genes (40): ADAMTS12, ADIPOQ, ATP8B4, BMP3, CA1, CAAP1, CALR, CARD14, CRACR2A, FRMPD3, GDF5, H4C11, H4C8, HLTF, LZTR1, MPPE1, NKD1, PIAS1, S1PR2, SAFB2, SELE, SEMA7A, SMARCA2, SMYD3, SPACA5B, TAF7, TBX6, TGFB1, TGFBR3, THBD, TOP3A, TSPO, UTP23, VAMP2, VPS33A, VPS51, WNT7A, XBP1, ZBED3, ZIC2
Column: bt-30-1-98-supple2.xlsx-GO_BP-Unnamed_1442

Genes (39): ACTR5, ADTRP, AXIN1, BRSK1, CA6, CALCR, CCR2, CD27, GAREM1, GPR68, H4C2, H4C3, HLTF, KLF4, PRAMEF1, PUM1, PYCR3, RECK, SELL, SLC45A3, SLC67A2, SMARCA4, SPRY4, TAF9, TCF4, TGFB2, TGM2, THBS1, THOC3, THOC5, THY1, TNIP2, TP53, UQCRC2, VAMP7, WNK1, WNT11, XDH, ZNF16
Column: bt-30-1-98-supple2.xlsx-GO_BP-Unnamed_1443

Genes (39): AXIN2, CAD, CASK, CLEC6A, DOC2B, ESPL1, H4C8, HAVCR2, KIF18A, LMO4, LZTS2, MICAL1, NREP, OR51E2, ORAI1, PARP9, PLEKHF1, PRAMEF2, SARNP, SELP, SFTPA2, SLC2A4, SMARCA4, SMARCB1, SYK, TAF10, TBX3, TGFB3, THBS1, THBS2, TIAM1, TMC7, TP53BP1, TRIM25, UBXN8, VCP, XBP1, XRCC5, ZDHHC11B
Column: bt-30-1-98-supple2.xlsx-GO_BP-Unnamed_1444

Genes (39): BMP4, BRAP, BRSK1, CAMK2A, CAPRIN2, CD28, CEP57, CEP85, CNTN2, DOC2A, DOCK7, EZR, FMNL1, FZD1, H4C2, HNF1B, LEFTY2, MFSD2A, MKKS, NIFK, NOL12, RPUSD4, SELPLG, SESN2, SLC6A3, SMARCB1, STK16, TAF11, THPO, TLR1, TNFRSF4, TNIP3, TP53BP2, TRIM26, TRIP11, TSPO, TUSC3, VKORC1, ZAP70
Column: bt-30-1-98-supple2.xlsx-GO_BP-Unnamed_1445

Genes (40): ACTL6A, ASAH2B, BAG6, CACNA1C, CAPRIN2, DEPTOR, DOC2B, DUSP11, ELOVL6, ERMP1, FBH1, FZD1, FZD4, GDF5, GHDC, GLRA3, H4C5, KNDC1, NDEL1, ODAD1, PARP9, RECQL5, SEMA3F, SF1, SLC4A1, SLC7A3, SMARCC1, TAF12, TCF3, TCF7L2, TGFBR1, THPO, TIAM1, TLR2, TP73, TXK, UBE2Z, UTP14C, WAS, YES1
Column: bt-30-1-98-supple2.xlsx-GO_BP-Unnamed_1446

Genes (40): B4GALT6, CACNA1D, CDT1, DCTPP1, DDRGK1, DHX16, DNAJB14, DOC2A, FZD6, FZD7, GSTT2B, H4C13, H4C5, JAGN1, KMT2B, LAT2, LDLRAD4, MAP4K3, MUC16, NCOA3, NMNAT1, PCDH15, RUNX2, SEMG1, SLC35B4, SLC8B1, SMARCC1, TAL1, TCP1, TGFBR2, TGM2, THOC6, THRA, TIMP2, TLR4, TPD52L1, TYK2, UNK, WNK3, ZFP36
Column: bt-30-1-98-supple2.xlsx-GO_BP-Unnamed_1447

Genes (40): ALDH5A1, BMP5, C7, CASQ2, CASR, CNBP, DDRGK1, DIXDC1, DYNLT1, FZD8, FZD9, H4C13, H4C14, HAUS8, HDAC4, HMGN5, KIF18A, KLF10, MAP3K12, NCR1, NRIP1, PPP1R15B, PSME3IP1, SEMG2, SLC25A1, SLC4A2, SMARCC2, SRRM4, ST3GAL1, TAPBP, TCF7L2, THBS1, TIMP3, TLR5, TNFSF11, TPR, TRPM3, UBASH3B, WNT7A, YWHAE
Column: bt-30-1-98-supple2.xlsx-GO_BP-Unnamed_1448

Genes (40): AIDA, AIM2, B4GALT5, BCL2L14, BMPR1B, BUB1B, C1QBP, CALM1, CASP3, CD99L2, CUL7, EPPK1, FA2H, FIZ1, JPH4, LRP8, MINDY3, NADK, NCF1, NCOA3, PBLD, PLA2G12B, RUVBL1, SETDB2, SLC43A1, SMARCC2, SMARCD1, SSH2, TARBP2, THPO, TIAM1, TMF1, TSC1, TSPO, TYRO3, USP9X, XPO1, ZAP70, ZEB1, ZNF16
Column: bt-30-1-98-supple2.xlsx-GO_BP-Unnamed_1449

Genes (40): ACOD1, ADGRE3, BCL2L12, BIRC7, BMPR2, CACNA2D1, CAPN2, CFAP410, CUL3, FOXRED2, GOLPH3, H4C14, KLF16, KLF7, LGALS7B, LRRC8E, MAP4K4, MASTL, NRIP1, PARP9, PEX3, RASAL3, SCRT2, SMARCD1, SMARCD2, SNAP29, SPATA2, TCF12, TERF1, THBS4, THTPA, TIAM1, TIE1, TLR1, TMSB4X, TSC2, TTF2, WNK4, YWHAB, ZBTB16
Column: bt-30-1-98-supple2.xlsx-GO_BP-Unnamed_1450

Genes (39): AJUBA, BHLHE40, BMP2, BOLL, BTG1, CAPN2, CAPRIN2, CAT, CCDC3, CDK1, EIF2AK3, EVI5, FBXL18, HSD17B8, JAGN1, JAM3, KCNAB2, MUL1, PRAMEF22, RNASE7, RUNX1, SESN2, SLC66A2, SMC1A, SMOC2, TAF3, TAOK2, TBCA, TERF2, THPO, TIMP2, TLR2, TNF, TSG101, TYROBP, WNK3, YWHAE, ZBTB17, ZFAND5
Column: bt-30-1-98-supple2.xlsx-GO_BP-Unnamed_1451

Genes (38): ABCC11, ADAMTS20, BTK, C1QBP, C8A, CACNB2, CDK13, CRACR2A, CUL1, FKBP6, GFRA4, HAND2, HDAC10, ITCH, KDM5D, MRPS34, NAA16, ORAI2, PIK3R3, PRAMEF15, SCARF1, SESN2, SKP1, SLC10A3, SLC52A2, SLIT2, SMARCD3, TBCC, TERT, THY1, TIMP3, TLR3, TNFAIP3, TRPT1, TTK, WNK2, YWHAG, ZP3
Column: bt-30-1-98-supple2.xlsx-GO_BP-Unnamed_1452

Genes (40): ARB2A, BMP6, C1QBP, CACNB3, CARS2, CASR, CD34, CUBN, DDR1, FZD4, IKBKG, IL17RC, INHBE, ITCH, LHX2, MAD1L1, NDNF, NDRG4, PPP1R9B, RFXANK, RUNX2, SHANK3, SLC6A2, SMARCE1, SMO, TBCD, TCP11, TFDP1, TIAM1, TLR1, TLR4, TNFRSF1A, TRAK2, TTN, UBA52, USP9Y, VCPIP1, VSIR, WASHC5, YWHAH
Column: bt-30-1-98-supple2.xlsx-GO_BP-Unnamed_1453

Genes (41): ADIPOR2, ADTRP, ARID1A, BOLL, BTG2, CPNE6, CXCR4, DEFB109B, FZD7, GTPBP3, ITCH, KCNIP4, KLF7, MIXL1, NME5, NTNG2, PINK1, POTEI, PTP4A1, PTTG1IP, ROCK2, SLC22A16, SLC9A1, SMO, SOX14, SUMO2, TBP, TCTA, TFDP2, TIMP2, TIPE2, TLE1, TLR2, TLR5, TNFRSF1B, TP63, TUBA4A, UBAP2L, UBB, YBX3, ZC3H12A
Column: bt-30-1-98-supple2.xlsx-GO_BP-Unnamed_1454

Genes (40): ACP4, ACSS3, AIMP2, ASRGL1, AXIN1, BMP7, BUD13, CALM2, CAMK1, CASP1, CDC20, CXCR4, DYNLT1, ECSCR, ELOB, FZD5, HAVCR2, MAPK8IP1, NCF1, NR2E1, PLA2G6, PLEKHN1, PPP1R9B, ROPN1L, RUNX1, SKAP1, SLA, SLC45A3, SMPD1, SMPD2, SNAI1, SNX25, TGFB1, TIMP3, TLR2, TLR3, TNNC1, TUBB2A, UBC, ZIC1
Column: bt-30-1-98-supple2.xlsx-GO_BP-Unnamed_1455

Genes (39): APOL1, ARHGAP10, BMP8B, C8B, CASP3, CD36, CUL5, FZD1, GALR3, GOLGA8O, KREMEN1, MAPKAPK3, NCAPD2, NHERF1, PHF5A, PLA2G10, PRDX2, PRSS12, RNASEH2B, RUNX3, SCG2, SEMA4A, SFTPA1, SLAMF1, SMPD2, SNRNP70, SNX25, SPSB1, SUMO2, TCF4, TLR3, TLR4, TMEM50B, TNNT2, TRIM5, TSPAN6, TSPO, UNC5C, ZRANB3
Column: bt-30-1-98-supple2.xlsx-GO_BP-Unnamed_1456

Genes (39): BMPR1B, CACNA1D, CASP3, CASP8, CAV1, CDC25A, CDK15, DSCC1, EFL1, GEMIN2, GPHRA, HNF1B, NCOA1, NKD2, NRXN3, PDCL3, PSMF1, RAB2B, RNF34, RSPO3, RUNX3, SEMA3B, SESN2, SFRP1, SMS, SNAI1, SOX1, STK40, TERT, THY1, TLR4, TLR5, TMF1, TP53, TTYH3, TUBG1, UBE2D1, UXT, VTCN1
Column: bt-30-1-98-supple2.xlsx-GO_BP-Unnamed_1457

Genes (39): ATAD1, BMP3, CARD14, CASP4, CAV3, CBFB, CDC25B, DCHS1, DOCK7, EEF1E1, EVI5, FBXO11, FTO, KIF3B, MBOAT7, NR2E1, OPN1MW2, PALB2, PCGF6, PLA2G6, POTEJ, PRAM1, ROBO3, SESN2, SLC44A4, SLIT3, SNCA, SOX2, SRD5A3, SYTL1, TCF7, TFAP2A, TIA1, TNF, TP53BP2, TSPAN6, UBE2D2, ZC3H10, ZNRF3
Column: bt-30-1-98-supple2.xlsx-GO_BP-Unnamed_1458

Genes (38): AIMP2, BAG5, BMP6, BMPR2, CACNB2, CASP4, CCDC8, CDC25C, CEP89, EDEM3, FAM110C, FBXL20, FGF23, FZD3, KAT8, KNDC1, MAPKAP1, MEIKIN, MMP28, NCOA1, NLRC5, PLA2G6, PLAA, RPUSD4, SLC25A12, SOAT1, SOX4, TCF7L2, TFAP2B, TIAM1, TMSB4X, TNFAIP3, TNKS, TP73, TSPAN6, UBE2D3, WDR77, WNK1
Column: bt-30-1-98-supple2.xlsx-GO_BP-Unnamed_1459

Genes (40): ARHGEF5, ARID5B, BAG4, BMP4, BRIP1, C2, C8G, CACNB3, CDK11A, DERL1, DTNBP1, FA2H, FBXL20, GCFC2, HSFY1, KCNK5, NDFIP1, NR2F1, NRXN1, NUMB, PLA2G7, PPFIA4, PPP1R3B, REC8, SFRP2, SLA2, SLC8A2, SNAI2, SNX25, SOX1, SOX4, SOX5, STAM, STX7, TLN1, TMF1, TNF, TNFRSF1A, TSPYL5, UTP4
Column: bt-30-1-98-supple2.xlsx-GO_BP-Unnamed_1460

Genes (39): ABCB11, ALMS1, BAG3, BIRC7, CAAP1, CARD19, CASP6, CASP8, CNOT12, DDRGK1, DISP1, HIRA, HYAL2, IRS2, KIRREL2, KLHL15, MAEL, NEIL1, NOL12, PPFIA4, RHBDF1, RIPOR1, RP1L1, SEC62, SLA2, SLC8A1, SOX2, SOX9, SPR, SPX, TCP1, TFE3, TMSB4X, TNFAIP1, TNR, TP53, TPR, UBE2N, WNK4
Column: bt-30-1-98-supple2.xlsx-GO_BP-Unnamed_1461

Genes (39): ACTN1, ADAM33, BAG2, BAG6, BCAR3, BECN1, BMX, BRIP1, C1QA, C3, CALCR, CEP295, CXCR5, IRS2, MUL1, NARS2, NTN1, NUDT16L1, PPFIA2, PPP1R1B, PRPF38A, RNF135, SLC8A3, SOX10, SOX4, SPAG16, SPTA1, STARD5, TDO2, TGFB1, TMSB4X, TNFAIP3, TP53, TP73, TUBA1A, TYMS, UBE2V1, WNK3, ZMYND15
Column: bt-30-1-98-supple2.xlsx-GO_BP-Unnamed_1462

Genes (37): ATAD5, CALCA, CASP7, CBLN1, CPTP, DCAF11, DDX39B, EDF1, FZD5, LSM10, MACROH2A1, MAF1, MAP4K4, PPFIA1, PPP1R1B, PRXL2A, SLA2, SLC4A4, SLC9A1, SMO, SOX11, SOX17, SOX5, SRM, SUMO1, TEAD1, TGFB1I1, TNF, TNFRSF1A, TP53BP2, TPD52L1, TRAF2, TSLP, UBB, UGT2A3, VPS25, WNK2
Column: bt-30-1-98-supple2.xlsx-GO_BP-Unnamed_1463

Genes (38): AKT1S1, BMP5, C3, CALM3, CASP8, CASP9, CSRNP3, EPHX3, HMBOX1, HMGN5, HOMER1, KCNAB2, MAPKAPK5, NCK2, NDNF, NLRC5, NR1D1, PEA15, PKP4, RAB7A, RIPK1, SFTPD, SLC9A2, SMPD1, SNX3, SOX15, SOX9, SRP9, TEK, TGFB2, TNFAIP2, TNFAIP3, TOP3A, TP73, TRAF6, UBE2B, UCN, ZNF282
Column: bt-30-1-98-supple2.xlsx-GO_BP-Unnamed_1464

Genes (39): ABCC3, ACTN4, ADAM12, ADAMTS20, AIMP2, AKIRIN1, ARHGEF6, C4A, C9, CARD11, CLOCK, CYP4F2, DGKE, DRGX, HSP90B1, LST1, NCF1, NUDT18, PHF6, PIAS1, RAB11A, RASAL1, RBM17, RIPK2, SLA2, SLC25A20, SLC25A33, SLC9A3, SNAI1, SOX10, SOX12, TERF1, TGFB3, TNFAIP3, TNR, TP53, TPD52L1, UBE2D1, ZFP36L1
Column: bt-30-1-98-supple2.xlsx-GO_BP-Unnamed_1465

Genes (39): ARHGAP10, BABAM2, BIRC7, BMP6, BNIP1, C3, CASP9, CDC14B, COQ8B, CPZ, CUL4A, CUL5, FADD, FZD3, NAPA, NCK2, NKD2, NR0B2, NR4A3, PICK1, PNPT1, SGK1, SLBP, SLC2A10, SLC9A5, SOX11, SP1, STAT3, STK24, TERT, TGFBR1, TNFRSF1A, TP53BP1, TP53BP2, TRAF2, TRAF7, TRH, UBE2E1, UFD1
Column: bt-30-1-98-supple2.xlsx-GO_BP-Unnamed_1466

Genes (39): ACTN2, ATG5, BMP7, BRMS1L, C4B, CD40LG, CDC73, CDK10, DYRK3, ELMO3, ELP1, GALR2, KCNH6, L2HGDH, LTBP4, NR0B2, NR2C1, NUP37, PPFIA3, RIPK1, SCGB1A1, SHANK3, SLC11A1, SNCB, SOX15, SP3, STAT5B, TBC1D17, TEKT3, TFAM, TGFBR2, TP53, TP73, TRAF6, UBE2E2, UBXN6, ZC3H12A, ZC3H8, ZCCHC9
Column: bt-30-1-98-supple2.xlsx-GO_BP-Unnamed_1467

Genes (39): ASPSCR1, C4BPA, CAMKK1, CCNJL, CD44, CUL1, DHDDS, GNPAT, GRTP1, IQGAP1, LZTS2, MADD, MCTP1, MYLK2, NAA15, NCK2, ONECUT2, PRR7, RGS9, SHC1, SLC11A1, SLC12A1, SLC22A16, SLC25A32, SLC25A33, SNCA, SOX12, SP100, TFAP4, THBS1, TP53BP2, TPBG, TPD52L1, TRAF2, TRIM24, TRPC5, UBE2I, UMOD, ZFP36L2
Column: bt-30-1-98-supple2.xlsx-GO_BP-Unnamed_1468

Genes (39): ACTN2, ARHGAP28, BMP8B, BNIP2, CAV1, CD47, DOT1L, ELOVL4, FBXO31, FOXL2, FOXN1, GALR2, ITIH5, JAGN1, MLPH, MYOT, NKD1, NR0B2, NR1H2, NRP2, RNASEH2B, RNF34, SBK2, SCD5, SCIN, SLC12A2, SLC25A33, SLC7A5, SP1, SYVN1, TGFA, TP73, TPM1, TPT1, TRAF5, TRPC1, TRPC6, TSPO, UBE2L3
Column: bt-30-1-98-supple2.xlsx-GO_BP-Unnamed_1469

Genes (39): ARHGEF5, BMPR1A, BNIP3, C3, CAMK2A, CAV2, CCNK, DNAJC30, DYRK2, ELOVL7, GALR2, LCOR, LHX3, MAP1LC3A, MMRN2, NCOR1, NKD2, NRP1, OSGIN2, ROGDI, SCARB2, SHH, SLC12A3, SLX4, SP3, SPI1, SULT1A2, TGFB1, THPO, TPR, TRAF2, TRAF6, TRAPPC6A, TRPC3, TSC1, TSLP, TTBK1, USP5, VAV1
Column: bt-30-1-98-supple2.xlsx-GO_BP-Unnamed_1470

Genes (39): AKIRIN1, BMPR1B, CASQ2, CASR, CAV3, CD38, DEGS1, DERL1, DGLUCY, DPY30, ELL3, HDAC3, HSP90B1, NHEJ1, NKX6-2, PEAK1, PER2, PPFIA3, SLC12A4, SLC38A1, SLX9, SOD1, SP4, SPIB, SRGAP2B, STK24, SYK, SYNGAP1, TGFBR3, THRB, TMPRSS5, TRAF2, TRAF4, TRAF5, TRH, TRPC6, TSC2, UVRAG, VCAM1
Column: bt-30-1-98-supple2.xlsx-GO_BP-Unnamed_1471

Genes (38): AIMP2, ARHGEF5, BAG5, BMPR2, BTBD10, CASR, CCT3, CNTNAP4, CPEB4, CUL3, GNPTAB, HM13, KAT2B, KLF11, KMO, LOXL3, NUP155, PANK2, PLA2G12A, RABEP2, SLC16A1, SLC5A6, SMURF2, SOCS2, SOD2, SP100, SPP1, TARBP2, TGM2, THY1, TNFSF11, TRAF6, TRIP6, TSC2, TSG101, VCP, VDAC1, ZCRB1
Column: bt-30-1-98-supple2.xlsx-GO_BP-Unnamed_1472

Genes (39): BAG4, BNIP3L, C3AR1, C4BPB, C5, CALM1, CAMK2B, CBFA2T3, CFAP69, CFLAR, DDX39B, DIXDC1, DNAJC5, EIF2S2, EZR, FOXL2, HELZ2, IKBKE, JAGN1, KLF10, KLF11, NDEL1, NFKBID, NR1I2, PDXK, RIN3, SLC34A1, SRC, STK33, TARS1, TEAD2, TGM3, TNS3, TRIO, TSC1, UQCC2, VDAC3, VTCN1, ZC3H8
Column: bt-30-1-98-supple2.xlsx-GO_BP-Unnamed_1473

Genes (36): ADAMTS12, BRCA1, CACNA1I, CAPRIN2, CAV1, CBLL1, CCDC62, CEP41, FOSL1, GRHL2, IL38, LAMTOR3, LDB1, LGR5, LIN28A, NIPA2, NR4A3, PROM1, SEMA7A, SIAH1, SLC22A5, SOCS5, SON, SPI1, THOC6, THRA, TIAM1, TRIP6, TRPC3, TSC2, TSG101, TTK, VGF, VPS25, VRK1, ZGPAT
Column: bt-30-1-98-supple2.xlsx-GO_BP-Unnamed_1474

Genes (39): ADAMTS10, ADTRP, ALKBH1, APLN, C1QBP, C5AR1, CACNA1H, CALM1, CASK, DDRGK1, DGAT2, EIPR1, FYCO1, FZD3, GLIS2, KLF11, KMO, LRRC14, P2RY12, PRPF18, PRR5L, PRR7, PTGES2, SLN, SOCS1, SOS1, SPAG6, SPIB, SREBF1, TIMP2, TMEM163, TRIM63, TRPC5, TSC1, TSG101, TTN, VIM, WEE1, ZBED3
Column: bt-30-1-98-supple2.xlsx-GO_BP-Unnamed_1475

Genes (40): AKT1S1, ASRGL1, BMX, C1QBP, C5, C5AR1, CACNA1G, CAMK2D, CAV1, CCDC62, CCK, CCR2, CLMN, COL18A1, GLIS2, HAVCR2, ISL2, KIF20B, LOXL3, MAP3K19, NUP85, NUP93, PDE5A, PER2, PPP1R9B, RIPOR1, RNF146, SMARCA4, SOS2, SPN, SREBF2, TCF7L2, THOC5, TK1, TNFSF11, TRPC6, TRPV1, TSC2, TTK, WNT5A
Column: bt-30-1-98-supple2.xlsx-GO_BP-Unnamed_1476

Genes (39): CAT, CD44, CDK5R1, CHRNA6, DBF4B, DOCK5, EDEM1, EIF3C, GPRASP3, HES7, KLF7, MAIP1, MOGAT2, NCK2, NFKBID, NIBAN2, NKX2-1, PDLIM4, SHARPIN, SHCBP1, SLCO5A1, SMARCB1, SMPD1, SOX2, SPP1, SPPL2A, SQSTM1, SRF, TCOF1, TLE1, TSG101, TSHR, TTN, TUB, TWIST1, TXK, WAS, WNT10B, YARS1
Column: bt-30-1-98-supple2.xlsx-GO_BP-Unnamed_1477

Genes (38): AACS, ALDH1A2, BCL11B, BRAF, C5, CADPS, CAMK2G, CASK, CLPP, CORO7, EIF3D, FEZ2, HKDC1, HMGA2, MGARP, PREX2, PROK1, PUM1, RGPD8, RRP1, SEMA7A, SLC8B1, SMARCA5, SNCA, SOX4, SRC, TGFB1, TLE2, TLR2, TNFRSF4, TUB, TXN, UBASH3B, VASH2, WNT3A, WNT5A, WNT9A, ZPR1
Column: bt-30-1-98-supple2.xlsx-GO_BP-Unnamed_1478

Genes (38): ACTN4, BOK, BRCA1, BUD31, C5AR1, CAPN1, CCKAR, CILP, COQ10B, CYP4F12, FEZ1, GGNBP2, HERPUD1, IKBKG, IRS4, KCNK17, KDM2B, KHSRP, MAP3K21, NETO2, NPFF, NXF2B, PDGFD, PEA15, SEMA6D, SH3TC2, SHISA7, SIX1, SOD1, SRPK2, TGFB2, TLE3, TLR3, TNFSF11, TULP1, TXN, XPC, XRCC5
Column: bt-30-1-98-supple2.xlsx-GO_BP-Unnamed_1479

Paper: PMC8724844 (part 134 of 138)
